Paper: PMC2873535
Gene lists read by software from the paper's tables and supplementary files (Rummagene). Names were converted to human gene symbols, whatever the organism studied; row order is not kept.

Column: 1471-2105-11-190-S1.TXT--TF
Caption: we have produced the final results in the form of two complete tables for **1**  Additional file 1List of putative TF→miRNA information on the 10 kb USR. The list of putative TFs that have binding sites in the 10 kb upstream regions of the miRNAs. This tabular data includes the miRNA names, along with their genomic locations (chromosome name, strand, start site and end site), putative binding TFs and their genomic locations (strand, start site of binding and end site of binding) and strength of binding prediction (prediction score and z-score)  Click here for file
Genes (107): AHR, ARID5B, ARNT, ATF6, BACH1, BACH2, BPTF, CCDC6, CDC5L, CEBPA, CEBPB, CREB1, DDIT3, EGR1, EGR2, EGR3, EGR4, ELK1, EN1, FOXA2, FOXC1, FOXD1, FOXD3, FOXF2, FOXI1, FOXJ2, FOXL1, FOXO1, FOXO3, FOXO4, FOXQ1, GATA1, GATA2, GATA3, GATA6, GFI1, GTF3A, HLF, HMX1, HNF1A, HNF4A, HOXA3, HSF1, HSF2, IKZF1, IRF1, IRF2, IRF7, JUN, KLF12, LHX3, MAX, MECOM, MEF2A, MEIS1, MSX1, MYB, MYCN, MYOD1, MZF1, NF1, NFE2, NFE2L1, NFIL3, NKX3-1, NR6A1, PATZ1, PAX2, PAX3, PAX4, PAX5, PAX6, PBX1, PLXNA2, POU3F2, POU6F1, PPARA, PPARG, REPIN1, REST, RFX1, RREB1, RUNX1, SOAT1, SOX5, SOX9, SP1, SPZ1, SREBF1, SRF, SRY, STAT1, STAT3, STAT5A, STAT5B, TBP, TCF3, TLX2, TP53, VSX2, XBP1, YY1, ZBTB6, ZEB1, ZIC1, ZIC2, ZIC3

Column: 1471-2105-11-190-S2.TXT--TF
Caption: and in the 10 kb DSR of 613 miRNAs, respectively. In total, 11485 and 1**2**  Additional file 2List of putative TF→miRNA information on the 10 kb DSR. The list of putative TFs that have binding sites in the 10 kb downstream regions of the miRNAs. This tabular data includes the miRNA names, along with their genomic locations (chromosome name, strand, start site and end site), putative binding TFs and their genomic locations (strand, start site of binding and end site of binding) and strength of binding prediction (prediction score and z-score)  Click here for file
Genes (106): AHR, ARID5B, ARNT, ATF6, BACH1, BACH2, BPTF, CCDC6, CDC5L, CEBPA, CEBPB, CREB1, DDIT3, EGR1, EGR2, EGR3, EGR4, ELK1, EN1, FOXA2, FOXC1, FOXD1, FOXD3, FOXF2, FOXI1, FOXJ2, FOXL1, FOXO1, FOXO3, FOXO4, FOXQ1, GATA1, GATA2, GATA3, GATA6, GFI1, GTF3A, HLF, HMX1, HNF1A, HNF4A, HOXA3, HSF1, HSF2, IKZF1, IRF1, IRF2, IRF7, JUN, KLF12, LHX3, MAX, MECOM, MEF2A, MEIS1, MSX1, MYB, MYCN, MYOD1, MZF1, NF1, NFE2, NFE2L1, NFIL3, NKX3-1, NR6A1, PATZ1, PAX2, PAX3, PAX4, PAX5, PAX6, PBX1, PLXNA2, POU3F2, POU6F1, PPARA, PPARG, REPIN1, REST, RFX1, RREB1, RUNX1, SOAT1, SOX5, SP1, SPZ1, SREBF1, SRF, SRY, STAT1, STAT3, STAT5A, STAT5B, TBP, TCF3, TLX2, TP53, VSX2, XBP1, YY1, ZBTB6, ZEB1, ZIC1, ZIC2, ZIC3
